Paper: PMC4432692
Source: Rummagene, which extracts columns of genes from supplementary tables. Genes are given as human symbols even where the study used another organism, and not in the table's order.

Column: fmicb-06-00488.nxml--N
Caption: Table **1**  List of the plants used for the preparation of crude extracts tested for their anti-hepatitis C virus (anti-HCV) activityF1F2F3F4F5F6F7
Genes (5): ATP5PF F5 F2 F3 F7
